Paper: PMC11511846 (part 3 of 4)
Gene lists read by software from the paper's tables and supplementary files (Rummagene). Names were converted to human gene symbols, whatever the organism studied; row order is not kept.

Column: 42003_2024_7078_MOESM3_ESM.xlsx-ST17-Unnamed_19
Genes (2191): AAAS, AARS1, AARS2, AASS, ABAT, ABCA1, ABCA12, ABCA3, ABCA4, ABCB11, ABCB4, ABCB6, ABCB7, ABCC2, ABCC6, ABCC8, ABCC9, ABCD1, ABCG8, ABHD5, ACAD9, ACADM, ACADVL, ACAN, ACAT1, ACBD5, ACE, ACO2, ACOX1, ACOX2, ACP4, ACP6, ACSF3, ACTA1, ACTB, ACTC1, ACTG1, ACTL6B, ACTN1, ACVR1, ACVRL1, ADA, ADA2, ADAM10, ADAM9, ADAR, ADCY5, ADCY6, ADGRE2, ADGRG1, ADGRV1, ADH5, ADNP, ADPRS, AFF2, AFG2A, AFG3L2, AGA, AGBL5, AGK, AGL, AGO2, AGPAT2, AGPS, AGRN, AGTPBP1, AGXT, AHCY, AHDC1, AHI1, AHR, AIFM1, AIP, AIPL1, AIRE, AK1, AK2, AKT1, AKT2, AKT3, ALAS2, ALB, ALDH18A1, ALDH1A3, ALDH3A2, ALDH5A1, ALDH6A1, ALDH7A1, ALDOA, ALDOB, ALG1, ALG12, ALG3, ALG6, ALG8, ALG9, ALMS1, ALOX12B, ALOXE3, ALPK3, ALPL, ALS2, AMD1, AMER1, AMHR2, AMMECR1, AMN, AMPD2, ANG, ANK1, ANK2, ANKRD1, ANKRD11, ANKRD26, ANKRD36, ANO10, ANO3, ANO5, ANOS1, ANXA11, AP1B1, AP1S2, AP3B1, AP4B1, AP4M1, AP4S1, APC, APOA2, APOB, APOC3, APOE, APP, APRT, APTX, AQP2, AR, ARFGEF1, ARFGEF2, ARG1, ARHGAP29, ARHGEF18, ARHGEF9, ARID1A, ARID1B, ARID2, ARL3, ARL6, ARMC9, ARPC1B, ARSA, ARSB, ARSL, ARV1, ARX, ASAH1, ASL, ASNS, ASPA, ASPH, ASPM, ASS1, ASXL1, ASXL3, ATF6, ATL1, ATM, ATP13A2, ATP1A2, ATP1A3, ATP2A1, ATP2B3, ATP2C1, ATP5F1D, ATP6AP1, ATP6AP2, ATP6V0A2, ATP6V0A4, ATP6V1A, ATP6V1B1, ATP6V1B2, ATP7A, ATP7B, ATP8A2, ATP8B1, ATP8B3, ATR, ATRX, AUH, AURKC, AUTS2, AVPR2, AXIN2, B3GALNT2, B3GALT6, B3GAT3, B4GALNT1, B4GALT7, BAG3, BAP1, BARD1, BBS1, BBS10, BBS12, BBS2, BBS4, BBS5, BBS7, BBS9, BCAP31, BCHE, BCKDHA, BCKDHB, BCL10, BCL11A, BCOR, BCORL1, BCS1L, BEST1, BFSP1, BGN, BICD2, BIN1, BLM, BLOC1S6, BMP2, BMP4, BMPR1A, BMPR1B, BMPR2, BMS1, BOLA3, BPNT2, BRAF, BRCA1, BRCA2, BRIP1, BRPF1, BRSK2, BRWD1, BRWD3, BSCL2, BTD, BTK, BUB1B, C12orf57, C19orf12, C1QC, C3, C5, C6, C8B, CA2, CA5A, CA8, CACNA1A, CACNA1B, CACNA1C, CACNA1F, CACNA1S, CACNA2D4, CAD, CALM1, CAMK2A, CANT1, CAPN1, CAPN3, CARD14, CARS1, CARS2, CASK, CASP10, CASP8, CASQ2, CASR, CAVIN1, CBS, CBX2, CC2D2A, CCDC174, CCDC39, CCDC40, CCM2, CCND2, CCNQ, CD247, CD27, CD2AP, CD36, CD3D, CD46, CD55, CD79B, CD81, CDC14A, CDC42BPB, CDC45, CDC73, CDCA7, CDH1, CDH2, CDH23, CDHR1, CDK13, CDK5RAP2, CDK8, CDKL5, CDKN1B, CDKN1C, CDKN2A, CDON, CDT1, CEMIP2, CENPE, CENPF, CEP104, CEP120, CEP152, CEP164, CEP250, CEP290, CEP57, CEP83, CERKL, CERT1, CFAP298, CFAP418, CFAP43, CFAP44, CFAP53, CFAP69, CFC1, CFH, CFTR, CHAMP1, CHD2, CHD3, CHD4, CHD7, CHD8, CHEK2, CHKB, CHM, CHMP1A, CHMP2B, CHMP4B, CHN1, CHPT1, CHRNA1, CHRND, CHRNE, CHRNG, CHST14, CHST3, CHST6, CIC, CILK1, CISD2, CIT, CLASP1, CLCN1, CLCN2, CLCN4, CLCN5, CLCN7, CLCNKB, CLDN14, CLDN16, CLMP, CLN3, CLN5, CLN6, CLN8, CLP1, CLPB, CLRN1, CLTC, CNGA1, CNGA3, CNGB1, CNGB3, CNKSR2, CNNM2, CNOT3, CNPY3, CNTNAP1, CNTNAP2, COA8, COCH, COG1, COG7, COL11A1, COL11A2, COL12A1, COL17A1, COL1A1, COL1A2, COL2A1, COL3A1, COL4A1, COL4A2, COL4A3, COL4A4, COL4A5, COL4A6, COL5A1, COL6A1, COL6A2, COL6A3, COL7A1, COL9A1, COLQ, COMP, COPA, COPB2, COQ2, COQ8A, COQ8B, COX10, COX15, COX6B1, COX7B, CP, CPAP, CPLANE1, CPS1, CPT1A, CPT1C, CPT2, CRAT, CRB1, CREBBP, CRIPT, CRIPTO, CRLF1, CRYAA, CRYAB, CRYGA, CRYGD, CRYGS, CSF1R, CSF2RA, CSF2RB, CSF3R, CSNK2A1, CSNK2B, CSPP1, CSTA, CSTB, CTC1, CTCF, CTNNA2, CTNNB1, CTNND1, CTNND2, CTNS, CTRC, CTSA, CTSC, CTSD, CTSF, CTSK, CUBN, CUL3, CUL4B, CUL7, CUX1, CWF19L1, CYB5R3, CYBB, CYBC1, CYC1, CYGB, CYLD, CYP11B1, CYP11B2, CYP17A1, CYP19A1, CYP1B1, CYP21A2, CYP27A1, CYP27B1, CYP4F22, CYP4V2, CYP7B1, DARS1, DARS2, DBH, DBT, DCAF17, DCC, DCLRE1C, DCX, DDC, DDHD2, DDOST, DDX11, DDX3X, DDX41, DDX59, DDX6, DEAF1, DEGS1, DENND4B, DEPDC5, DES, DGKE, DGUOK, DHCR24, DHCR7, DHDDS, DHFR, DHODH, DHTKD1, DHX30, DHX37, DIABLO, DICER1, DIS3L2, DKC1, DLD, DLG3, DLG4, DLL3, DLL4, DMBX1, DMD, DMP1, DMRT3, DMXL2, DNA2, DNAAF1, DNAAF11, DNAAF19, DNAAF3, DNAAF4, DNAAF5, DNAAF6, DNAH11, DNAH5, DNAH8, DNAH9, DNAI1, DNAI2, DNAJB11, DNAJB6, DNAJC6, DNAL1, DNM1, DNM1L, DNM2, DOCK2, DOCK3, DOCK6, DOCK7, DOCK8, DPAGT1, DPF2, DPRX, DPY19L2, DPYD, DPYS, DRAM2, DRC2, DSC2, DSE, DSG1, DSG2, DSG4, DSP, DSPP, DST, DTNA, DUOX2, DYM, DYNC1H1, DYNC1I2, DYNC2H1, DYNC2I2, DYNC2LI1, DYRK1A, DYSF, DZIP1, DZIP1L, EARS2, EBF3, EBP, ECE1, ECEL1, ECHS1, ECM1, EDA, EDAR, EDARADD, EDNRA, EDNRB, EEF1A2, EFEMP2, EFNB1, EFTUD2, EGFR, EGLN1, EGR2, EHBP1, EHHADH, EIF2AK3, EIF2AK4, EIF2B2, EIF2B3, EIF2B4, EIF2B5, EIF2S3, ELANE, ELN, ELOVL1, ELP1, EMD, EMP2, EMX2, ENG, ENPP1, ENTPD5, EOGT, EP300, EPCAM, EPG5, EPHA2, EPHA4, EPHB4, EPM2A, EPO, EPOR, EPRS1, ERBB2, ERBB3, ERBB4, ERCC2, ERCC3, ERCC5, ERCC6, ERCC8, ERF, ERI1, ESCO2, ESR1, ESRP2, ESRRB, ETFA, ETFDH, ETHE1, EVC, EVC2, EXOSC8, EXT1, EXT2, EXTL3, EYA1, EYA4, EYS, EZH2, F10, F11, F13A1, F2, F5, F7, F8, F9, FA2H, FAH, FAM120AOS, FAM149B1, FAM161A, FAM20A, FAM20C, FAN1, FANCA, FANCB, FANCC, FANCD2, FANCE, FANCG, FANCI, FANCM, FARS2, FARSB, FAS, FASTKD2, FAT1, FAT4, FBLN5, FBN1, FBN2, FBP1, FBXL4, FBXO11, FBXO7, FBXW7, FCGR1A, FDPS, FDXR, FGB, FGD1, FGD4, FGF12, FGF20, FGF23, FGF3, FGF8, FGFR1, FGFR2, FGFR3, FGG, FH, FHL1, FIG4, FITM2, FKBP10, FKRP, FKTN, FLCN, FLG, FLI1, FLNA, FLNB, FLNC, FLT3, FLT4, FLVCR1, FLVCR2, FMO3, FN1, FOLR1, FOXC1, FOXC2, FOXE3, FOXG1, FOXL2, FOXP1, FOXP2, FOXP3, FOXRED1, FRAS1, FREM2, FRRS1L, FSHB, FSHR, FTCD, FTL, FUCA1, FUS, FUT2, FYRD1, FZD2, FZD4, FZD6, G6PC1, G6PC3, G6PD, GAA, GABBR2, GABRA1, GABRB3, GABRG2, GABRG3, GAD1, GALC, GALE, GALK1, GALNS, GALNT3, GALNT4, GALT, GAN, GANAB, GARS1, GATA2, GATA3, GATA4, GATA6, GATAD2B, GATM, GBA1, GBA2, GBE1, GBF1, GCDH, GCH1, GCK, GCKR, GDAP1, GDAP2, GDF1, GDF3, GDF5, GFAP, GFER, GFI1B, GFM1, GFPT1, GGCX, GH1, GINS1, GIPC3, GJA1, GJA3, GJA5, GJA8, GJB1, GJB2, GJB3, GJB4, GJB6, GJC2, GLA, GLB1, GLDC, GLE1, GLI3, GLMN, GLRA1, GLRB, GLUD1, GLUL, GMPPB, GNAL, GNAO1, GNAS, GNAT2, GNB1, GNE, GNPTAB, GNPTG, GNS, GOSR2, GP1BA, GP1BB, GP6, GPC3, GPI, GPR143, GPR179, GPR68, GPSM2, GPT2, GPX4, GRAMD1B, GREB1L, GRHL3, GRHPR, GRIA1, GRIA2, GRIA3, GRIA4, GRID2, GRIK2, GRIN1, GRIN2A, GRIN2B, GRIN2D, GRK1, GRM6, GRM7, GRN, GRXCR1, GSR, GSS, GTPBP3, GUCY1A1, GUCY2C, GUCY2D, GUSB, GYG1, GYS1, GYS2, H3-3A, HAAO, HACE1, HADH, HADHA, HADHB, HARS2, HAX1, HBA1, HBA2, HBB, HBD, HBG1, HBG2, HCCS, HCN1, HDAC8, HEPHL1, HERC1, HES7, HEXA, HEXB, HGD, HGSNAT, HIBCH, HIF1A, HINT1, HIVEP2, HK1, HKDC1, HLCS, HMBS, HMGCL, HMGCS2, HNF1A, HNF1B, HNF4A, HNRNPA1, HNRNPH1, HNRNPH2, HNRNPU, HOGA1, HOXB1, HOXD13, HPD, HPDL, HPGD, HPRT1, HPS1, HPS3, HPS5, HPS6, HPSE2, HR, HRAS, HRG, HSD17B10, HSD17B3, HSD17B4, HSD3B2, HSPB1, HSPB8, HSPD1, HTRA1, HUWE1, IARS1, IDS, IDUA, IFIH1, IFT140, IFT172, IFT43, IFT52, IFT54, IFT57, IFT80, IGF1R, IGHMBP2, IGSF1, IHH, IKZF1, IL10RA, IL1RN, IL2RG, IL7R, ILDR1, IMPDH1, IMPG2, INA, INF2, INO80, INPP5K, INPPL1, INS, INSR, INTS1, INVS, IQCB1, IQCE, IQSEC1, IQSEC2, IRF2BPL, IRF6, ITGA2B, ITGA7, ITGB2, ITGB3, ITGB4, ITGB6, ITPA, ITPR1, IVD, JAG1, JAGN1, JAK1, JAK2, JAK3, JAM2, JAM3, KANK2, KANSL1, KARS1, KAT6A, KAT6B, KATNB1, KATNIP, KCNA2, KCNB1, KCND2, KCND3, KCNE2, KCNH1, KCNH2, KCNJ1, KCNJ10, KCNJ11, KCNJ18, KCNJ2, KCNMA1, KCNN2, KCNN3, KCNN4, KCNQ1, KCNQ2, KCNQ3, KCNQ4, KCNT1, KCNV2, KCTD7, KDELR2, KDM3B, KDM5B, KDM5C, KDM6A, KDM6B, KIAA0586, KIAA0753, KIDINS220, KIF11, KIF1A, KIF1C, KIF2A, KIF5A, KIF7, KISS1R, KIT, KIZ, KLF1, KLHL15, KLHL24, KLHL3, KLHL41, KLHL7, KLK4, KLKB1, KRAS, KRIT1, KRT1, KRT10, KRT14, KRT17, KRT5, KRT74, KRT9, L1CAM, LAGE3, LAMA1, LAMA2, LAMA3, LAMA4, LAMA5, LAMB2, LAMB3, LAMC2, LAMP2, LARGE1, LARS1, LARS2, LBR, LCA5, LDB3, LDLR, LEPR, LGI1, LHCGR, LHX3, LIFR, LIG4, LIPA, LMAN2L, LMNA, LMX1B, LONP1, LOX, LOXHD1, LPIN1, LPIN2, LPL, LRAT, LRBA, LRIG2, LRIT3, LRMDA, LRP2, LRP4, LRP5, LRP6, LRPPRC, LRRC32, LRSAM1, LTBP2, LTBP4, LYRM7, LYST, LZTFL1, LZTR1, MADD, MAFB, MAK, MAMLD1, MAN1B1, MAN2B1, MANBA, MAP1B, MAP2K1, MAP2K2, MAP3K1, MAP3K7, MAPK1, MAPK7, MAPK8IP3, MAPKBP1, MAPRE2, MAPT, MARS2, MARVELD2, MASP1, MAST1, MAT1A, MATN3, MAX, MB, MBD5, MBTPS2, MC2R, MC4R, MCC, MCCC1, MCCC2, MCFD2, MCM8, MCOLN1, MCPH1, MECOM, MECP2, MECR, MED12, MED12L, MED13, MED13L, MED17, MED25, MEF2C, MEGF10, MEI1, MEIS2, MEN1, MEOX1, MERTK, MESD, MET, MFAP5, MFN2, MFRP, MFSD8, MGME1, MID1, MIP, MITF, MKKS, MKRN3, MKS1, MLC1, MLH1, MLPH, MMAA, MMAB, MMACHC, MMADHC, MME, MMP2, MMUT, MN1, MNS1, MNX1, MOCS1, MOCS2, MOGS, MORC2, MPC1, MPDZ, MPI, MPL, MPO, MPV17, MPZ, MR1, MRAP, MRE11, MRPS14, MRPS16, MRPS25, MSH2, MSH3, MSH6, MSL3, MSN, MSTO1, MSX2, MUSK, MUTYH, MVK, MYBPC1, MYBPC3, MYCN, MYEF2, MYF5, MYH11, MYH2, MYH3, MYH6, MYH7, MYH7B, MYH8, MYH9, MYL11, MYL2, MYL3, MYLK, MYO15A, MYO16, MYO18B, MYO5A, MYO5B, MYO6, MYO7A, MYPN, MYRF, MYSM1, MYT1L, NAA10, NAA15, NADK2, NAGA, NAGLU, NAGS, NALCN, NARS2, NBAS, NBEA, NBN, NCAPH, NCF1, NCF2, NCR1, NCSTN, NDE1, NDP, NDUFA9, NDUFAF2, NDUFAF3, NDUFAF8, NDUFS1, NDUFS2, NDUFS4, NDUFS6, NDUFS8, NDUFV1, NEB, NECTIN4, NEFL, NEK1, NEK10, NEK9, NEMF, NEU1, NEXMIF, NF1, NF2, NFE2L2, NFIA, NFIB, NFIX, NFKB1, NFU1, NGF, NGLY1, NHS, NID1, NIN, NIPAL4, NIPBL, NKAP, NKX2-5, NLRP3, NMNAT1, NNT, NOD2, NODAL, NOG, NONO, NOP10, NOTCH1, NOTCH2, NOTCH3, NPC1, NPC2, NPHP1, NPHP3, NPHP4, NPHS1, NPHS2, NPR2, NPRL2, NPRL3, NQO1, NR0B1, NR1H4, NR2E3, NR2F1, NR2F2, NR5A1, NRAS, NRL, NRROS, NRXN1, NSD1, NSD2, NSDHL, NSMCE2, NSUN2, NSUN3, NT5C2, NT5C3A, NT5E, NTF4, NTHL1, NTRK1, NTRK2, NUBPL, NUP107, NUP188, NUP37, NUP93, NUS1, OAT, OBSCN, OCA2, OCRL, ODAPH, ODC1, OFD1, OLFML2B, OPA1, OPHN1, OPLAH, OPN1MW, ORAI1, ORC1, ORC6, OSGEP, OSMR, OTC, OTOA, OTOF, OTOG, OTOGL, OTX2, OXCT1, P2RY12, P3H1, P4HTM, PACS1, PACS2, PADI3, PADI6, PAFAH1B1, PAH, PALB2, PANK2, PARN, PATL2, PAX2, PAX3, PAX6, PAX8, PAX9, PBX1, PC, PCBP1, PCCA, PCCB, PCDH12, PCDH15, PCDH19, PCK1, PCNT, PCSK1, PCYT1A, PDCD10, PDE10A, PDE11A, PDE6A, PDE6B, PDE6C, PDGFRA, PDGFRL, PDHA1, PDHB, PDHX, PDIA3, PDK3, PDP1, PDSS2, PDXK, PDYN, PDZD7, PEPD, PERP, PEX1, PEX10, PEX11B, PEX12, PEX16, PEX26, PEX6, PEX7, PFKM, PGAP1, PGAP2, PGK1, PGM1, PHC1, PHEX, PHF3, PHF6, PHF8, PHGDH, PHIP, PHKA1, PHKA2, PHKB, PHKG2, PHYH, PIEZO2, PIGB, PIGG, PIGN, PIGT, PIGV, PIGW, PIK3C2G, PIK3CA, PIK3CD, PIK3R1, PIK3R2, PIKFYVE, PINK1, PISD, PKD1, PKD2, PKHD1, PKLR, PKP1, PKP2, PLA2G6, PLA2G7, PLCB1, PLCE1, PLEC, PLEKHG5, PLG, PLN, PLOD1, PLOD2, PLP1, PLPBP, PLVAP, PLXNA1, PMFBP1, PMM2, PMP22, PMPCA, PMPCB, PMS2, PNKD, PNKP, PNLIP, PNPLA1, PNPLA2, PNPLA6, PNPO, POGZ, POLA1, POLG, POLH, POLK, POLR1B, POLR1C, POLR2A, POLR3A, POLR3B, POMGNT2, POPDC1, POPDC3, POR, PORCN, POT1, POU1F1, POU3F4, POU4F3, PPA2, PPARG, PPIB, PPIP5K2, PPM1D, PPOX, PPP2CA, PPP2R1A, PPP2R1B, PPP3CA, PPT1, PRDM15, PRDM5, PREPL, PREX2, PRF1, PRKAG2, PRKAR1A, PRKAR1B, PRKCG, PRKD1, PRKG1, PRKN, PRLR, PRNP, PROC, PROK2, PROKR2, PROM1, PROP1, PRORP, PROS1, PRPF31, PRPF8, PRPH2, PRPS1, PRRT2, PRSS56, PRUNE1, PRX, PSAT1, PSEN1, PSEN2, PSMD12, PSPH, PTCH1, PTCH2, PTDSS1, PTEN, PTPN11, PTPN23, PTPRQ, PTS, PUF60, PUM1, PURA, PUS3, PXDN, PYCR1, PYCR2, PYGL, PYGM, PYROXD1, QDPR, QRICH1, QRICH2, RAB11B, RAB27A, RAB28, RAB3GAP1, RAB3GAP2, RAC3, RAD21, RAD50, RAD51, RAD51C, RAD51D, RAD9B, RAF1, RAG1, RAG2, RAI1, RANBP2, RAPSN, RARB, RARS2, RASA1, RASGRP1, RB1, RBBP8, RBCK1, RBM10, RBM20, RBM8A, RBP3, RBP4, RCBTB1, RD3, RDH12, RDH5, RDX, RECQL4, REEP1, REEP6, RELN, RELT, REN, RERE, RET, RETREG1, RFT1, RFX5, RHAG, RHO, RHOA, RIPOR2, RLBP1, RLIM, RMND1, RNASEH2A, RNASEH2B, RNASEL, RNF125, RNF168, RNF207, RNF216, RNPC3, ROBO1, ROBO3, ROGDI, ROR2, RORB, RP1, RP1L1, RP2, RPE65, RPGR, RPGRIP1, RPGRIP1L, RPIA, RPL11, RPL13, RPL27, RPL35A, RPL5, RPS15A, RPS19, RPS24, RPS26, RPS6KA3, RPS7, RPSA, RRAS2, RRM2B, RS1, RSPH1, RSPH3, RSPH4A, RSPH9, RSPO2, RSPO4, RSRC1, RTEL1, RTN2, RTN4IP1, RTTN, RUNX1, RUNX2, RXYLT1, RYR1, RYR2, SACK1H, SACS, SAG, SALL1, SALL4, SAMD9, SAMHD1, SAP130, SAR1B, SARM1, SARS2, SASH1, SATB2, SBDS, SBF2, SCAPER, SCN1A, SCN1B, SCN2A, SCN3A, SCN4A, SCN4B, SCN5A, SCN8A, SCN9A, SCNN1A, SCNN1B, SCNN1G, SCO2, SCYL1, SDHA, SDHAF2, SDHB, SDHC, SDHD, SDR9C7, SEC24D, SEC63, SELENBP1, SELENON, SEPSECS, SERAC1, SERPINA1, SERPINA7, SERPINB7, SERPINC1, SERPINF1, SERPING1, SERPINI1, SETBP1, SETD1A, SETD5, SETX, SF3B1, SF3B4, SFTPB, SFXN4, SGCA, SGCB, SGCD, SGCE, SGCG, SGPL1, SGSH, SH2D1A, SH3TC2, SHANK2, SHANK3, SHH, SHOX, SI, SIGMAR1, SIK3, SIN3A, SIX1, SKI, SKIC3, SLC10A2, SLC12A1, SLC12A2, SLC12A3, SLC12A6, SLC13A5, SLC16A1, SLC16A2, SLC17A5, SLC17A8, SLC19A1, SLC19A3, SLC1A4, SLC22A5, SLC24A4, SLC25A1, SLC25A11, SLC25A12, SLC25A13, SLC25A15, SLC25A19, SLC25A20, SLC25A22, SLC25A26, SLC25A4, SLC25A46, SLC26A2, SLC26A3, SLC26A4, SLC26A8, SLC27A4, SLC2A1, SLC2A10, SLC2A2, SLC2A9, SLC32A1, SLC34A3, SLC35A2, SLC35A3, SLC35D1, SLC37A4, SLC38A8, SLC39A4, SLC3A1, SLC40A1, SLC45A2, SLC4A1, SLC4A4, SLC52A2, SLC52A3, SLC5A1, SLC5A2, SLC5A5, SLC5A7, SLC67A1, SLC6A1, SLC6A17, SLC6A3, SLC6A5, SLC7A7, SLC9A1, SLC9A3, SLC9A6, SLIT2, SLK, SLURP1, SLX4, SMAD3, SMAD4, SMAD6, SMARCA2, SMARCA4, SMARCAL1, SMARCB1, SMARCD1, SMARCD2, SMARCE1, SMC1A, SMC3, SMCHD1, SMN1, SMO, SMOC1, SMPD1, SMPX, SMS, SNAPIN, SNRNP200, SNX10, SNX14, SOBP, SOD1, SON, SORD, SOST, SOX10, SOX2, SOX5, SOX9, SPAG1, SPAST, SPATA7, SPEN, SPG11, SPG21, SPG7, SPINK1, SPINK5, SPINT2, SPR, SPRED1, SPTA1, SPTAN1, SPTB, SPTBN2, SPTBN4, SPTLC1, SPTLC2, SRC, SRD5A2, SRD5A3, SREBF1, SRGAP1, SRGAP3, SRI, SRPX2, SRY, SSR4, ST14, ST3GAL5, STAG1, STAG2, STAG3, STAMBP, STAR, STAT1, STAT2, STAT3, STIL, STIM1, STING1, STK11, STRA6, STRADA, STRC, STS, STX11, STXBP1, STXBP2, SUCLG1, SUFU, SULT2B1, SUMF1, SURF1, SUZ12, SYCE1, SYK, SYN1, SYNE1, SYNGAP1, SYNJ1, SZT2, TAB2, TACR3, TAF1, TAF4B, TAF6, TAF8, TANC2, TANGO2, TAOK1, TARDBP, TARS1, TAT, TBC1D20, TBC1D24, TBC1D4, TBCD, TBCK, TBK1, TBL1XR1, TBR1, TBX1, TBX19, TBX22, TBX4, TBX5, TCF12, TCF20, TCF4, TCHH, TCIRG1, TCOF1, TCTN1, TCTN2, TCTN3, TECRL, TENM3, TERT, TET3, TEX14, TF, TFAM, TFAP2A, TFAP2B, TFE3, TFG, TFR2, TG, TGFB1, TGFB2, TGFB3, TGFBI, TGFBR1, TGFBR2, TGIF1, TGM1, TH, THOC2, THOC6, THRB, THSD1, TIA1, TIMM8A, TJP2, TK2, TLK2, TMC1, TMCO1, TMEM107, TMEM126B, TMEM127, TMEM138, TMEM216, TMEM231, TMEM237, TMEM260, TMEM43, TMEM63A, TMEM67, TMEM94, TMIE, TMPRSS15, TMPRSS3, TMX2, TNFRSF11B, TNFRSF13B, TNFRSF1A, TNNC1, TNNI2, TNNI3, TNNT2, TNXB, TOE1, TOGARAM1, TOPORS, TOR1A, TOR1AIP1, TP53, TP63, TPI1, TPM1, TPM2, TPM3, TPO, TPP1, TRAPPC11, TRAPPC2, TRAPPC9, TRDN, TREM2, TREX1, TRIM14, TRIM32, TRIM37, TRIO, TRIOBP, TRIP11, TRIP12, TRMU, TRPC6, TRPM1, TRPM6, TRPS1, TRPV3, TRPV4, TRRAP, TSC1, TSC2, TSEN2, TSEN54, TSFM, TSHB, TSHR, TSLIG3C, TSPAN1, TSPAN12, TTC12, TTC19, TTC21A, TTC21B, TTI1, TTLL5, TTN, TTPA, TTR, TUBA1A, TUBA3E, TUBA4A, TUBB2B, TUBB3, TUBB4A, TUBB8, TUBGCP6, TUFM, TULP1, TWIST1, TWIST2, TWNK, TYMP, TYR, TYRP1, U2AF1, UBA5, UBE2A, UBE2T, UBE3A, UBIAD1, UBR1, UBR4, UBTF, UCP3, UFM1, UGDH, UMOD, UNC13D, UNC45B, UNC80, UQCRC2, UQCRQ, UROD, UROS, USB1, USH1C, USH1G, USH2A, USP11, USP24, USP53, USP7, USP9X, UTP14C, VARS1, VARS2, VCP, VDR, VHL, VIPAS39, VLDLR, VPS13A, VPS13B, VPS13C, VPS13D, VPS33B, VPS35, VPS45, VPS4A, VPS53, VRK1, VWA8, VWF, WAC, WAS, WASF1, WASHC5, WDR11, WDR19, WDR26, WDR35, WDR36, WDR45, WDR6, WDR62, WDR72, WDR73, WFS1, WHR1, WHRN, WNK1, WNT10A, WNT10B, WNT2B, WNT4, WRAP53, WRN, WT1, WWOX, XDH, XIAP, XK, XPA, XPC, XRCC2, XRCC4, XYLT1, XYLT2, YIF1B, YY1AP1, ZAP70, ZBTB11, ZBTB18, ZBTB20, ZBTB24, ZC4H2, ZDHHC9, ZEB1, ZEB2, ZFYVE26, ZIC2, ZMPSTE24, ZMYND10, ZMYND11, ZNF142, ZNF148, ZNF292, ZNF423, ZNF462, ZP1

Column: 42003_2024_7078_MOESM3_ESM.xlsx-ST18-Unnamed_19
Genes (1151): AAAS, AARS1, ABAT, ABCA1, ABCA12, ABCA4, ABCB11, ABCB4, ABCC6, ABCC8, ABCD1, ABCG5, ABCG8, ABL1, ACADM, ACADVL, ACAT1, ACSL4, ACSS2, ACTA1, ACTB, ACTC1, ACTG1, ACTN4, ACVRL1, ADAM17, ADAR, ADD1, ADGRB3, ADGRG1, ADGRV1, ADSL, ADSS1, AFG2A, AFG3L2, AFP, AGA, AGK, AGL, AGXT, AHI1, AICDA, AIFM1, AIP, AKT3, ALAS2, ALDH3A2, ALDH6A1, ALDH7A1, ALDOB, ALG11, ALG3, ALG6, ALOX12B, ALPL, ALS2, AMACR, AMELX, ANK2, ANKH, ANKRD11, ANO10, ANO3, ANO5, ANOS1, AP1B1, AP1S1, AP1S2, AP4B1, APC, APOC3, APOE, APRT, AR, ARG1, ARHGAP26, ARID1A, ARL13B, ARSA, ARSB, ASAH1, ASH2L, ASNS, ASPA, ASPRV1, ASS1, ATF6, ATIC, ATL1, ATM, ATP1A1, ATP1A2, ATP1A3, ATP2A2, ATP5F1A, ATP5F1E, ATP6AP1, ATP6V1A, ATP7A, ATP7B, ATP8A2, ATR, ATRX, AUH, B3GALNT2, BAAT, BAG3, BAP1, BARD1, BBS1, BBS10, BBS12, BBS4, BBS5, BBS9, BCAP31, BCHE, BCKDHA, BCKDHB, BEST1, BHLHA9, BLM, BMP1, BMPR1A, BMPR2, BRAF, BRCA1, BRCA2, BRIP1, BRPF1, BSCL2, BTD, BTK, C1GALT1C1, C1R, C1S, C2CD3, CA5A, CACNA1A, CACNA1C, CACNA1E, CACNA1F, CACNA1G, CACNA1S, CACNA2D2, CACNG7, CALM1, CALM2, CALM3, CAPN3, CAPZA2, CARD11, CASK, CASQ2, CASR, CAV3, CBL, CBS, CC2D2A, CCDC134, CCDC39, CCDC40, CCM2, CCNO, CD40LG, CDC42, CDC42BPB, CDC73, CDH1, CDH2, CDH23, CDK8, CDKL5, CDKN1C, CDKN2A, CEACAM16, CEBPE, CEP164, CEP290, CEP41, CEP55, CEP57, CEP63, CEP78, CERKL, CERS3, CFAP410, CFAP47, CFH, CFTR, CHD2, CHD3, CHD4, CHD7, CHD8, CHEK2, CHM, CHRNB2, CHRNE, CIC, CIT, CKAP2L, CLASP1, CLCN1, CLCN5, CLCNKB, CLN3, CLN5, CLN6, CLN8, CLPB, CLRN1, CNGA1, CNGA3, CNGB3, COCH, COG6, COL10A1, COL12A1, COL1A2, COL27A1, COL2A1, COL3A1, COL4A3, COL4A4, COL4A5, COL5A1, COL5A2, COL6A1, COL6A3, COL6A6, COL7A1, COLEC11, COLQ, COMP, COQ8A, CORIN, CP, CPS1, CPT1A, CRB1, CREBBP, CRPPA, CRX, CSF1R, CSGALNACT1, CSNK2A1, CSNK2B, CTC1, CTNNB1, CTNND2, CTNS, CTRC, CUL3, CYBB, CYFIP2, CYGB, CYLD, CYP11B2, CYP19A1, CYP1B1, CYP26B1, CYP4V2, D2HGDH, DARS2, DCPS, DCX, DDX3X, DEAF1, DEPDC5, DES, DHCR7, DHH, DICER1, DKC1, DLD, DMD, DMGDH, DNA2, DNAH11, DNAH5, DNAH7, DNAH8, DNAH9, DNAI1, DNAJB11, DNAJB6, DNAL1, DNM1, DNM1L, DNM2, DOCK3, DONSON, DPAGT1, DPM2, DPM3, DPYD, DPYS, DRAM2, DSE, DSG2, DSP, DYM, DYNC1H1, DYNC2H1, DYNC2I2, DYNC2LI1, DYRK1A, DYSF, EARS2, EBF3, EBP, ECEL1, ECHS1, EDN1, EEF1A2, EFL1, EFNB1, EGFR, EIF2B1, EIF2B2, EIF2B5, EIF4A3, ELANE, ELN, ELOVL4, ELP1, EMD, EMG1, ENG, ENTPD5, EP300, EPHB4, EPM2A, ERBB2, ERCC6, ERF, ERLEC1, ERLIN2, ESCO2, ETFDH, ETHE1, ETV6, EVC, EVC2, EXOC6B, EXOSC3, EXT1, EXTL3, EZH2, F10, F11, F7, F8, F9, FA2H, FAH, FAM20A, FANCA, FANCE, FANCI, FANCM, FAR1, FARSA, FAS, FASTKD2, FBLN5, FBN1, FBN2, FBXL3, FBXL4, FBXO38, FECH, FGA, FGF17, FGF9, FGFR1, FGFR2, FGFR3, FGFR4, FH, FHL1, FITM2, FKBP10, FKRP, FKTN, FLNA, FLNB, FLNC, FLT3, FMO3, FMR1, FN1, FOXF1, FOXG1, FOXH1, FOXL2, FOXP1, FOXP3, FRRS1L, FTL, FUS, FXN, FZD4, G6PC1, G6PD, GAA, GABRA1, GABRB2, GABRG2, GALC, GALE, GALNS, GALT, GAN, GARS1, GATA6, GATAD2B, GBA1, GBE1, GCDH, GCH1, GCK, GDF2, GDF3, GDI1, GEMIN4, GFAP, GJA1, GJA8, GJB1, GJB2, GJB3, GJC2, GLA, GLB1, GLDC, GLE1, GLIS2, GMNN, GNAQ, GNAS, GNAT2, GNB1, GNB4, GNB5, GNE, GNPTAB, GNPTG, GNRHR, GP1BA, GP1BB, GP9, GPAA1, GPR143, GRIA2, GRIN1, GRIN2A, GRIN2B, GRK1, GRM1, GRN, GSDME, GSS, GSX2, GTF2H5, GUCY2C, GUCY2D, H3-3A, HADHA, HADHB, HAVCR2, HBA2, HBB, HBD, HDAC8, HES7, HEXA, HEXB, HGD, HINT1, HK1, HMBS, HNF1A, HNF1B, HNRNPA1, HNRNPK, HNRNPU, HPGD, HPRT1, HPS1, HPS3, HRAS, HSD11B2, HSD17B3, HSD17B4, HSPA9, HSPB1, HSPD1, HUWE1, IDH2, IDS, IDUA, IFNGR1, IFT122, IFT43, IFT54, IGHMBP2, IKBKG, IKZF5, IL10RA, IL2RG, IL36RN, IL7R, IMPDH1, INF2, INO80, INPP5E, INPP5K, INS, INSR, INVS, IQSEC2, IRF2BPL, IRF6, ITGA2B, ITGB3, ITGB4, ITPR1, IVD, JAG1, JAGN1, JAK2, JAK3, JAM2, KAT6A, KAT6B, KCNA2, KCNB1, KCND3, KCNH1, KCNH2, KCNJ11, KCNJ2, KCNMA1, KCNN2, KCNQ1, KCNQ2, KCNQ3, KCNT1, KDM1A, KDM3B, KDM5C, KDM6A, KIF11, KIF1A, KIF5A, KIT, KL, KLF6, KLHL24, KLHL3, KLHL7, KNL1, KRAS, KRIT1, KRT1, KRT10, KRT12, KRT14, KRT5, KRT9, L2HGDH, LAMA1, LAMA2, LAMA3, LAMB2, LAMB3, LAMC2, LAMP2, LARS1, LCK, LDLR, LHCGR, LIPA, LIPH, LMBR1, LMNA, LOXHD1, LPL, LRP2, LRP5, LRP6, LRRK2, LSS, LTBP2, LYST, LZTFL1, LZTR1, LZTS1, MAGED2, MAN2B1, MANBA, MAP2K2, MAPK1, MAPK8IP3, MAPRE2, MAPT, MARS1, MATR3, MAX, MBD5, MBTPS2, MCCC2, MCM4, MCM9, MCOLN1, MECP2, MED12, MED13L, MEF2C, MEFV, MEGF10, MEGF8, MEIS2, MEN1, MET, MFN2, MFSD8, MICOS13, MID1, MITF, MKS1, MLC1, MLH1, MLYCD, MMACHC, MMADHC, MME, MMP20, MMUT, MPI, MPV17, MPZ, MRAP, MRE11, MSH2, MSH3, MSH6, MUSK, MVK, MYBPC1, MYBPC3, MYH11, MYH2, MYH3, MYH7, MYL2, MYL3, MYLK, MYLK2, MYO1E, MYO5B, MYO6, MYO7A, MYO9A, MYOC, MYOZ2, NAA10, NAA15, NADK2, NALCN, NARS2, NBAS, NBN, NCAPG2, NDUFA10, NDUFAF6, NDUFB8, NDUFS2, NDUFS4, NEB, NEDD4L, NEFL, NEK9, NEU1, NEUROD2, NF1, NF2, NFE2L2, NFIX, NGLY1, NHEJ1, NIPBL, NKX2-5, NLRP3, NMNAT1, NOG, NOTCH1, NOTCH3, NPC1, NPC2, NPHP3, NPHS1, NPR2, NR2F1, NR2F2, NR3C1, NR3C2, NSD1, NT5C3A, NTF4, NUBPL, NUP107, NUP205, NUP93, NUP98, NYX, OAT, ODAD1, ODAD2, OFD1, OPA1, OPN1SW, OPTN, ORC6, OSGEP, OTC, OTOA, OTOF, OVOL2, OXCT1, P2RY12, PAFAH1B1, PAH, PALB2, PAX2, PAX3, PAX6, PC, PCCA, PCCB, PCDH15, PCDH19, PCSK1, PCYT1A, PDE10A, PDE2A, PDE4D, PDE6A, PDE6B, PDE6C, PDHA1, PDX1, PEX1, PEX16, PEX19, PEX2, PEX6, PEX7, PFKM, PGAP1, PGM3, PHEX, PHGDH, PHIP, PHKA2, PHKB, PHYH, PIEZO2, PIGA, PIGH, PIGM, PIGN, PIGS, PIK3CA, PIK3R1, PIK3R2, PINK1, PKD1, PKD2, PKHD1, PKP2, PLA2G6, PLCB4, PLCE1, PLG, PLOD2, PLP1, PMM2, PMP22, PMS2, PNKP, PNPLA1, PNPLA2, PNPLA6, PNPO, POGZ, POLG, POLR1C, POLR2A, POLR3A, POR, POT1, POU3F3, PPP1CB, PPP2CA, PPP2R3C, PPP3CA, PPT1, PQBP1, PRKACB, PRKAR1A, PRKCD, PRKCG, PROC, PROKR2, PROP1, PROS1, PRPF31, PRPF8, PRPH2, PRPS1, PRRT2, PSEN1, PSENEN, PTCD3, PTCH1, PTEN, PTGIS, PTH, PTHLH, PTPN11, PTS, PYCR2, PYGL, PYGM, QARS1, QDPR, RAB18, RAC3, RAD21, RAD50, RAD51C, RAD9B, RAF1, RAG1, RAG2, RAPSN, RARS1, RARS2, RASA1, RASGRP2, RB1, RBM48, RDH12, RDX, REEP1, REEP6, RELA, RELN, RET, RFX5, RFX6, RHO, RHOBTB2, RIT1, RLIM, RNF216, RNF31, ROBO3, RORB, RP2, RPE65, RPGRIP1, RPGRIP1L, RPL5, RPS10, RPS29, RPS6KA3, RS1, RSPO4, RTEL1, RTTN, RUNX1, RYR1, RYR2, SACS, SAG, SAMD9, SASH1, SASS6, SATB2, SBDS, SBF1, SBF2, SCARF2, SCN1A, SCN2A, SCN4A, SCN5A, SCN8A, SCN9A, SCNN1A, SDCCAG8, SDHA, SDHB, SDHC, SDHD, SEC23A, SELENON, SEPSECS, SERAC1, SERPINB8, SERPINC1, SERPING1, SETD1A, SETD1B, SETD5, SF3B1, SGCA, SGCE, SGCG, SGO1, SH2D1A, SH3TC2, SHOC2, SI, SIL1, SIM1, SIX1, SIX3, SIX6, SLC12A3, SLC12A5, SLC14A1, SLC16A1, SLC17A5, SLC19A3, SLC1A4, SLC22A5, SLC25A46, SLC26A2, SLC26A3, SLC26A4, SLC2A2, SLC30A10, SLC34A1, SLC35A2, SLC39A5, SLC3A1, SLC4A1, SLC4A11, SLC52A2, SLC52A3, SLC6A3, SLC6A5, SLC6A8, SLC7A6OS, SLC7A7, SLC7A9, SLX4, SMAD3, SMAD4, SMAD9, SMARCA2, SMARCA4, SMARCAL1, SMARCB1, SMC1A, SMC3, SMCHD1, SMN1, SNAP29, SNRNP200, SOCS1, SOD1, SOS1, SOX10, SOX11, SOX2, SOX5, SOX9, SPAST, SPECC1L, SPEF2, SPG11, SPG7, SPINK1, SPOP, SPR, SPTAN1, SPTB, SPTBN2, SRD5A2, ST3GAL5, STAG1, STAMBP, STAR, STAT1, STAT3, STXBP1, SUMF1, SYNE1, SYNGAP1, SYNJ1, TAC3, TACR3, TAF1, TAF6, TALDO1, TANGO2, TARDBP, TAT, TBCD, TBK1, TBL1XR1, TBR1, TBX22, TBX5, TBXA2R, TCIRG1, TCOF1, TCTN1, TECTA, TERT, TF, TGDS, TGFB1, TGFBR1, TGFBR2, TGM1, TGM5, THAP1, THG1L, THOC2, THRB, TIMMDC1, TINF2, TK2, TLK2, TLL1, TMC1, TMEM107, TMEM138, TMEM237, TMEM67, TMEM92, TMLHE, TNFRSF11A, TNFRSF11B, TNFRSF1A, TNNI3, TNNI3K, TP53, TP63, TPI1, TPM1, TPM2, TPO, TPP1, TPRKB, TRAPPC11, TRDN, TRIM37, TRIP11, TRMU, TRPC6, TRPM1, TRPV4, TRRAP, TSC1, TSC2, TSEN2, TSPAN1, TSPAN12, TTC7A, TTC8, TTN, TTR, TUBA1A, TUBB, TUBB2A, TUBB2B, TUBB3, TUBB4A, TUBB6, TUBG1, TUBGCP6, TULP1, TWIST1, TWNK, TYMP, TYRP1, U2AF1, UBE2A, UBE3A, UBIAD1, UBR1, UBR4, UFSP2, UGDH, UMOD, UNC45B, UNG, UROD, UROS, USH2A, USP53, USP9X, VCP, VHL, VLDLR, VMA21, VPS13B, VRK2, VWF, WARS1, WAS, WASHC5, WDFY3, WDR19, WDR35, WDR36, WDR45, WDR62, WDR73, WFS1, WNT1, WNT10A, WNT5A, WRN, XIAP, XK, XPA, XPC, XPR1, XRCC2, XRCC4, YARS2, ZBTB16, ZBTB18, ZBTB20, ZEB2, ZFP30, ZFPM2, ZFYVE26, ZMYND10, ZNF335, ZNF408, ZSWIM6
